Paper: PMC12298003
Gene lists read by software from the paper's tables and supplementary files (Rummagene). Names were converted to human gene symbols, whatever the organism studied; row order is not kept.

Column: pharmaceutics-17-00861.nxml-Table_2-Protein_Name
Genes (5): GRB2, PIK3R2, MAPK1, PRKCA, FGF2
